Paper: PMC8381650
Source: Rummagene, which extracts columns of genes from supplementary tables. Genes are given as human symbols even where the study used another organism, and not in the table's order.

Column: fimmu-12-716469.nxml--Gene_protein
Genes (13): CARD11 CARD14 IKBKG IL1RN IL36RN NFKB1 NFKBIA OTULIN RBCK1 RIPK1 RNF31 TNFRSF11A TNFRSF1A
